Paper: PMC10746608 (part 35 of 37)
Source: Rummagene, which extracts columns of genes from supplementary tables. Genes are given as human symbols even where the study used another organism, and not in the table's order.

Column: 427_2023_709_MOESM3_ESM.xlsx-ChEA_analysis-Unnamed_58
Genes (205): ABCB10, ACSF3, ADAMTS13, AKAP1, ALDH16A1, ALDH18A1, AMACR, ARB2A, ARHGAP26, ARID3B, ASAP1, ATL1, B3GLCT, BAG5, BARD1, BCAP31, BMPR1B, BRAF, BTAF1, CACNA1C, CACNA1D, CAV1, CAV2, CBX2, CCDC70, CD36, CDRT4, CELA1, CENPM, CEP68, CHD7, CKB, CLK3, CNTN6, COL14A1, COL9A3, COX4I1, CROCC, CUX2, CYP26A1, DLGAP1, DMRT3, DNAH9, DNAJA1, EEA1, EIF2S2, ERBB4, EVC2, EYA1, FAF1, FAM131B, FANCA, FAT4, FBXO31, FER, FGD6, FGF13, FGF18, FMO3, FOXJ3, FSTL4, GALR1, GCNT7, GDNF, GGT6, GGT7, GLRA1, GNG10, GP2, GRHL3, GRIK3, HAS2, HIPK2, HOPX, HSPD1, HSPE1, IGF1, IGSF9B, IMMP2L, INHBC, ISG15, KLF4, KRIT1, LCAT, LIAS, LIN28B, LMF1, LRIG3, LRP1B, LRRC32, LRRC36, LRRN3, MAFK, MAP3K1, MARK2, MARK3, MARVELD3, MBP, MC1R, MERTK, METTL8, MGAM, MIER3, MIIP, MORC1, MVK, NCAPD3, NID2, NKAIN2, NOLC1, NOSTRIN, NPAS3, NR2F2, NRXN1, NT5DC2, NTAN1, OTOF, PAFAH2, PARP12, PCDH18, PCDHB4, PDE4DIP, PDE7B, PHF20, PITRM1, PLA2G2E, PLA2G3, PLAC1, PLEKHH1, PLEKHM3, PLXNA4, POMC, PPFIBP1, PPP2CA, PRKCZ, PTPN4, PUSL1, RABGAP1L, RALY, RANBP17, RASGEF1B, RBM11, RET, RFTN2, RHBDD1, RHPN1, RIMKLA, RNF103, ROBO1, RSL1D1, S100A12, SDK2, SEC24A, SEMA3D, SERINC3, SF3B1, SKI, SLC22A13, SLC41A2, SLC5A4, SLCO1A2, SMAD2, SMG6, SMYD2, SOCS4, SPATA7, SPHKAP, STC2, STK11IP, STXBP6, SURF2, SUSD3, SYNJ2, TAOK1, TAS2R38, TCOF1, TF, TH, THBS2, TLX3, TMEM114, TMEM132D, TNFRSF9, TNKS2, TOE1, TRA2B, TRPM1, TRPV6, TTC21B, TTC39A, TUBGCP5, TVP23B, TXNRD2, UBE2B, UBXN10, ULBP3, UVRAG, VDAC1, VWC2, WASF3, WDR17, WNK2, XCR1, ZC3H3, ZFAT

Column: 427_2023_709_MOESM3_ESM.xlsx-ChEA_analysis-Unnamed_59
Genes (195): ABCA5, ABCB10, ACAD8, ACSF3, AKAP1, ALDH18A1, ALK, ANKRD50, ARHGAP26, ARID3B, ASAP1, BARD1, BMPR1B, BRCA1, BTAF1, CACNA1D, CADM2, CAV1, CAV2, CBX2, CD27, CDRT4, CENPE, CENPM, CLK3, COX4I1, CPEB3, CROCC, CRYM, CUL1, CUX2, CYB5R1, CYP1A1, CYP1A2, DACT1, DMRT3, DNAJB9, DTD1, ECHDC1, EIF2S2, EMC2, EYA1, FABP5, FAF1, FAM131B, FANCA, FANCB, FAT4, FBXO31, FGD6, FGF13, FGF18, FGFBP3, FMO3, FOXJ3, FSTL4, GDNF, GGT6, GGT7, GNG10, GP2, GRHL3, GRIK2, HAS2, HIPK2, HMGA2, HMMR, HPS5, HSPA13, HSPD1, HSPE1, IGF1, IGF2, IGSF9B, IMMP2L, INHBC, ISG15, ITPR3, JAM3, JPH3, JRKL, KLF4, KLHDC4, KYNU, LIMD1, LIN28B, LRIG3, LRP1B, LRRC36, LRRN3, MAFK, MAP3K1, MARK3, MARVELD3, MBD2, MBP, MC1R, MC4R, MERTK, METTL8, MFAP3, MIER3, MIIP, MOB4, MRPL11, MSRB3, MTIF2, MYO15A, MYO9A, NCAPD3, NEK4, NID2, NIPBL, NOSTRIN, NPAS3, NRXN1, NT5DC2, NTAN1, NUP54, OPCML, OR10K1, OTOF, PAFAH2, PARP12, PARVG, PCDHA1, PDE4DIP, PHF2, PITRM1, PLA2G2E, PLEKHH1, PLEKHM3, PLXNA4, PML, POMC, PPFIBP1, PPP2CA, PRKAG1, PROM1, PSMB7, RABGAP1L, REEP1, RELT, RFTN2, RHBDD1, RNF103, RNPC3, RRN3, RYR1, SAE1, SDK2, SENP5, SENP7, SF3B1, SIAE, SKI, SLC25A38, SLC35F5, SMAD2, SMYD2, SNCG, SPATA7, STC2, STK11IP, STXBP6, SURF2, SUSD3, TBXAS1, TCOF1, TH, TLX3, TMEM114, TMEM132D, TMEM242, TNFRSF9, TNKS2, TOE1, TP53BP1, TRA2B, TRAPPC8, TRMT61A, TRPM1, TTC21B, TTC39A, TXNRD2, UBE2B, ULBP3, UVRAG, VPS26B, WASF3, WNK2, XCR1, ZFAT, ZNF622, ZZEF1

Column: 427_2023_709_MOESM3_ESM.xlsx-ChEA_analysis-Unnamed_60
Genes (194): ABCA5, ADAMTSL3, AKAP1, ALDH18A1, AMACR, ANKRD50, ARHGAP26, ART3, BAG5, BARD1, BCAP31, BMPR1B, CACNA1C, CACNA1D, CASP7, CAV2, CD27, CDRT4, CELA1, CENPE, CEP68, CKB, CLK3, CNTN6, COL9A3, CPEB3, CROCC, CYB5R1, CYP1A1, CYP1A2, CYP26A1, DNAJA1, DNAJB9, ECHDC1, EEA1, EIF2S2, EPS15, ERBB4, EVC2, EYA1, FABP5, FAM131B, FAT4, FBXO31, FER, FGD6, FGF18, FMO3, FN3K, FOXD3, FOXJ3, FSTL4, GABRA5, GALR1, GDNF, GGT6, GLRA1, GNG10, GNG4, GP2, GRHL3, GRIK3, HAS2, HIPK2, HMGA2, HMMR, HOPX, HSD3B7, HSPA13, HSPD1, HSPE1, IGF1, IGF2, IGSF9B, IMMP2L, INHBC, INPP5J, ISG15, ITGBL1, KITLG, KLHDC4, KRIT1, LHFPL3, LINGO2, LMF1, LRIG3, LRP1B, LRRN3, LSM3, MAFK, MAP3K1, MAPK10, MARK2, MARVELD3, MBD2, MBP, MERTK, METAP2, METTL8, MGAM, MIER3, MIIP, MOB4, MORC1, MYO9A, NCAPD3, NIPBL, NKAIN2, NOCT, NOSTRIN, NPAS3, NPTX1, NR2F2, NRF1, NT5DC2, OMA1, OPCML, OR10K1, OR4D6, OR51A7, OTOF, PAFAH2, PARP12, PARVG, PCSK5, PDE4DIP, PDE7B, PHF20, PHLDB3, PITRM1, PLAC8L1, PLEKHH1, PLXNA4, PML, POLI, POMC, PPFIBP1, PRKCZ, PROM1, PSMB7, PTPN4, PTPRS, RAB3GAP1, RABGAP1L, RALY, REEP1, RELT, RET, RHBDD1, RHPN1, RNF103, RSL1D1, RYR1, S100A12, SAE1, SDK2, SERINC3, SKI, SLC22A13, SLC22A15, SLC25A38, SLC35D1, SLC35F5, SLCO1A2, SMAD2, SMG6, SMYD2, SNCG, SOCS4, SPATA7, SPHKAP, STC2, STK11IP, STXBP6, SYNJ2, TBXAS1, TLX3, TMEM114, TMEM132D, TMEM71, TOE1, TP53BP1, TRA2B, TRAPPC8, TTC21B, TTC39A, TUBGCP5, TYRP1, UBE2B, UBXN10, WASF3, WNK2, ZC3H3, ZZEF1

Column: 427_2023_709_MOESM3_ESM.xlsx-ChEA_analysis-Unnamed_61
Genes (195): ABCA5, ABCB10, AKAP1, ALDH18A1, ANKRD50, ANKS4B, ARHGAP26, BARD1, BMPR1B, BRAF, CACNA1C, CASP7, CAV1, CAV2, CBX2, CELA1, CENPE, CENPM, CEP68, CETN3, CHD7, CKB, CKM, CLK3, COL14A1, COL22A1, CPEB3, CRYM, CUX2, CXCL10, CYB5R1, CYP1A1, CYP26A1, DLGAP1, DMRT3, DNAH9, DNAJA1, DNAJB9, DTD1, ECHDC1, EIF2S2, ETNPPL, EYA1, FABP5, FAF1, FAM114A2, FAM131B, FANCA, FBXL22, FBXO31, FCRL4, FER, FGD6, FGF18, FGFBP3, FN3K, FOXJ3, GALR1, GDNF, GGT7, GNG10, GPR15, GRHL3, HIPK2, HMGA2, HOPX, HS3ST4, HSPE1, IGF1, IGSF9B, IMMP2L, ISG15, ITGBL1, ITPR3, JAM3, JPH3, KITLG, KLF4, KLHDC4, KRIT1, LHFPL3, LIAS, LRIG3, LRP1B, LSM3, MAFK, MAP3K1, MAPK10, MARK3, MARVELD3, MBP, MC1R, MC2R, MC4R, MERTK, METAP2, METTL8, MFAP3, MGAM, MIER3, MIIP, MOB4, MRPL11, MSRB3, MYO9A, NCAPD3, NID2, NIPBL, NOL4, NOSTRIN, NPAS3, NPTX1, NR2F2, NTAN1, NXPE3, OTOF, PAFAH2, PARP12, PARVG, PDE4DIP, PDE7B, PHF20, PITRM1, PLAC8L1, PLEKHH1, PLEKHM3, PLXNA4, PML, POMC, PPFIBP1, PPM1D, PPP1R13B, PPP2CA, PROM1, PSMB7, PTPN4, RAB3GAP1, RABGAP1L, RALY, RCSD1, REEP1, RELT, RFTN2, RHBDD1, RHPN1, RNF103, RSL1D1, RYR1, SAE1, SDAD1, SDK2, SEC24A, SENP5, SERINC3, SF3B1, SIAE, SKI, SLC67A1, SMAD2, SMG1, SMG6, SMYD2, SOCS4, SPATA7, SPHKAP, SRP72, STC2, STK11IP, STXBP6, SYNJ2, TBXAS1, TFCP2L1, TH, TLX3, TMEM114, TMEM132D, TMEM242, TOE1, TRA2B, TRMT61A, TRPM1, TTC21B, TTC39A, TUBGCP5, UBE2B, UBXN10, ULBP3, UVRAG, WASF3, WNK2, XCR1, XPO6, ZFAT, ZP2, ZZEF1

Column: 427_2023_709_MOESM3_ESM.xlsx-ChEA_analysis-Unnamed_62
Genes (182): ABCA5, ABCB10, ABCG1, AKAP1, ALDH18A1, AMACR, ANKDD1A, ANKRD50, ARID3B, BARD1, CACNA1D, CADM2, CASP7, CAV1, CAV2, CBX2, CD27, CELA1, CENPE, CKB, CLK3, CNTN6, COL14A1, COL22A1, COL9A3, COX4I1, CPEB3, CROCC, CRYM, CUX2, CYP26A1, DLGAP1, DNAJA1, DNAJB9, DTD1, DUSP19, EEA1, EIF2S2, EPS15, ERBB4, EYA1, FABP5, FAM131B, FANCA, FAT4, FBXO31, FER, FGF13, FGF18, FMO3, FN3K, FSTL4, GALR1, GDNF, GGT6, GLRA1, GNG10, GP2, GPR139, GRHL3, HAS2, HIPK2, HMGA2, HOPX, HSD3B7, HSPE1, IGF1, IGF2, IMMP2L, INHBC, ISG15, KITLG, KLF4, KLHDC4, KRIT1, LAMC2, LAMC3, LIN28B, LRIG3, LRP1B, LRRC36, LRRN3, LSM3, LYST, MAFK, MARK2, MARK3, MBP, MC2R, MCF2, MERTK, METAP2, MGAM, MIER3, MSRB3, MYO9A, NFKBIZ, NIPBL, NOL4, NOSTRIN, NPAS3, NPTX1, NR2F2, NTAN1, OPCML, OR10K1, PAFAH2, PARP12, PCSK5, PDE4DIP, PDE7B, PHF2, PHF20, PITRM1, PLAC8L1, PLEKHH1, PLEKHM3, PLXNA4, POMC, PPFIBP1, PPM1D, PPP1R13B, PRKAG1, PRKG2, PRMT3, PROM1, PSMB7, PSTK, PTPN4, RAB3GAP1, RABGAP1L, RALY, RANBP17, RASGEF1B, RBM11, RELT, RET, RNF103, RNPC3, RSL1D1, SAE1, SDK2, SEC24A, SEMA3D, SERINC3, SIAE, SKI, SLCO1A2, SMAD2, SMYD2, SPATA7, SREBF1, STC2, STXBP6, SUSD3, SYNJ2, TBXAS1, TCOF1, TH, TLX3, TMEM114, TMEM132D, TNFRSF9, TNKS2, TP53BP1, TRPM1, TRPV6, TTC21B, TTC39A, TUBGCP5, UBE2B, UBXN10, ULBP3, UVRAG, VPS26B, VWC2, WDR17, XCR1, XPO6, ZFAT, ZNF286A, ZZEF1

Column: 427_2023_709_MOESM3_ESM.xlsx-ChEA_analysis-Unnamed_63
Genes (170): ABCA5, ACSF3, ADAMTSL3, AKAP1, ALDH18A1, ALK, AMACR, ANKRD2, ARID3B, ART3, ASAP1, ATL1, BCAP31, BMPR1B, BRAF, BTAF1, CADM2, CAV1, CAV2, CBX2, CCDC70, CD27, CD36, CDRT4, CEP68, CKB, CLK3, COIL, COL22A1, COX4I1, COX4I2, CPEB3, CROCC, CUX2, CYP1A1, CYP26A1, DBI, DLGAP1, DNAJA1, ECHDC1, EEA1, EIF2S2, EPS15, EVC2, EYA1, FABP5, FAF1, FAM131B, FANCB, FAT4, FBXO31, FER, FGD6, FGF18, FMO3, FOXJ3, FSTL4, GALR1, GCNT7, GDNF, GGT6, GNG10, GRHL3, GRID1, GRIK3, HIPK2, HMGA2, HMMR, HOPX, HSD3B7, HSPE1, IGF1, IGF2, IGSF9B, IMMP2L, INHBC, INPP5J, ISG15, JAM3, KITLG, KLF4, KLHDC4, KRIT1, LAMC3, LIAS, LIN28B, LMF1, LRIG3, LRP1B, LRRN3, MAFK, MAP3K1, MARK3, MARVELD3, MBD2, MBP, MC1R, MERTK, METAP2, METTL8, MSRB3, NCOA6, NEK4, NIPBL, NKAIN2, NOSTRIN, NOTCH2, NPAS3, NPTX1, NR2F2, PAFAH2, PARVG, PDE4DIP, PDE7B, PLA2G2E, PLEKHH1, PLEKHM3, PLXNA4, PML, PROM1, PTPN4, RAB3GAP1, RABGAP1L, RALY, RANBP17, RASGEF1B, REEP1, RELT, RET, RHBDD1, RNF103, ROBO1, RYR1, SAE1, SDK2, SEC24A, SERINC3, SF3B1, SIAE, SKI, SLC22A15, SLC25A38, SLC5A4, SLC6A1, SMYD2, SOCS4, SRP72, STK11IP, STXBP6, SYNJ2, TAOK1, TAS2R1, TBXAS1, TEX14, TF, TH, TMEM114, TNKS2, TOE1, TRMT61A, TRPM1, TTC21B, TUBGCP5, UBXN10, ULBP3, UVRAG, VWC2, XCR1, ZFAT, ZZEF1

Column: 427_2023_709_MOESM3_ESM.xlsx-ChEA_analysis-Unnamed_64
Genes (175): ABCA5, ABCB10, ADAMTSL3, AKAP1, ALDH18A1, ALK, ANKDD1A, ANKRD2, ANKRD50, ANKS4B, ARHGAP26, ARID3B, ART3, BARD1, BCAP31, CADM2, CAV2, CBX2, CELA1, CENPE, CETN3, CHD7, CKM, CLK3, COIL, COMMD1, COX4I2, CPEB3, CROCC, CRYM, CXCL10, CYP26A1, DMRT3, DNAH9, DNAJA1, DNAJB9, ECHDC1, EEA1, EIF2S2, EPS15, ERBB4, EYA1, FABP5, FANCA, FAT4, FBXO31, FGF18, FGFBP3, FOXJ3, FSTL4, GABRA5, GDNF, GGT6, GLRA1, GNG10, GNG4, GP2, GPR15, GRHL3, HAS2, HMGA2, HSPE1, IGF1, IGSF9B, IMMP2L, INPP5J, IQCB1, ISG15, JAM3, JPH3, KDM3A, KLF4, KLHDC4, KYNU, LAMC2, LRRN3, MAFK, MAP3K1, MAPK10, MARK2, MARK3, MARVELD3, MBD2, MBP, MC1R, MC2R, MERTK, MGAM, MOB4, MORC1, MSRB3, MYO15A, NCAPD3, NCOA6, NEK4, NFAM1, NID2, NKAIN2, NOSTRIN, NPAS3, NPTX1, NR2F2, NRXN1, NT5DC2, PAFAH2, PDE4D, PDE4DIP, PDE7B, PHF2, PLA2G2E, PLAC8L1, PLEKHM3, PLXNA4, PML, POMC, PPFIBP1, PRKAG1, PROM1, PTPN4, RAB3GAP1, RABGAP1L, RALY, RANBP17, REEP1, RELT, RFTN2, RHBDD1, RHPN1, RIMKLA, RNF103, RSL1D1, RYR1, SAE1, SCPEP1, SDK2, SENP7, SF3B1, SKI, SLC25A38, SLC67A1, SLCO1A2, SMAD2, SMG1, SMYD2, STC2, STK11IP, STXBP6, SUSD3, SYNJ2, SYNM, TAOK1, TBXAS1, TCTN3, TH, TLX3, TMEM114, TP53BP1, TRPM1, TRPV6, TTC21B, TTC39A, TUBGCP5, TXNRD2, UBE2B, UBXN10, ULBP3, UVRAG, WASF3, WNK2, XCR1, XPO6, ZC3H3, ZFAT, ZNF521, ZZEF1

Column: 427_2023_709_MOESM3_ESM.xlsx-ChEA_analysis-Unnamed_65
Genes (171): ABCA5, ACAD8, ACMSD, ACSF3, ALDH18A1, AMACR, ARHGAP26, ARID3B, BARD1, BCAP31, BMPR1B, BRAF, BRCA1, BTAF1, CADM2, CASP7, CAV1, CAV2, CD36, CDRT4, CENPE, CEP68, CHD7, CKM, CLK3, COIL, COL14A1, COL22A1, CPEB3, CUX2, CXCL10, CYP1A1, CYP1A2, CYP26A1, DBI, DMRT3, ECHDC1, EIF2S2, EPS15, EYA1, FABP5, FAF1, FANCA, FAT4, FBXO31, FGD6, FGF18, FMO3, FOXD3, FOXJ3, GNG10, GP2, GRHL3, GRIK3, HAS2, HIPK2, HMGA2, HOPX, HPS5, HSPD1, HSPE1, IGF1, IGF2, IGSF3, IGSF9B, INHBC, INPP5J, ITGBL1, ITPR3, JPH3, KLF4, KLHDC4, KRIT1, LHFPL3, LIN28B, LRIG3, LRP1B, LRRN3, MAFK, MARK2, MBD2, MC1R, MED23, MERTK, METTL8, MFAP3, MGAM, MIIP, MSRB3, MYO9A, MYOF, NEK4, NFKBIZ, NIPBL, NKAIN2, NOSTRIN, NR2F2, NT5DC2, NTAN1, OPCML, OTOF, PARP12, PARVG, PDE4DIP, PDE7B, PHF20, PLAC8L1, PLEKHH1, PLEKHM3, PLXNA4, PML, POMC, PPFIBP1, PPP2CA, PRKAG1, PTPN4, PTPRS, PUSL1, RAB3GAP1, RALY, RELT, RFTN2, RHBDD1, RHPN1, RIMKLA, RNF103, RSL1D1, SAE1, SCPEP1, SDK2, SEC24A, SERINC3, SGCD, SIAE, SKI, SMAD2, SMYD2, SPTAN1, STC2, STK11IP, STXBP6, SYNJ2, TAOK1, TBC1D9, TBXAS1, TEX14, TF, TH, TLX3, TMEM114, TMEM132D, TMEM182, TNFRSF9, TP53BP1, TRA2B, TRMT61A, TRPM1, TRPV6, TTC39A, TUBGCP5, TXNRD2, UBE2B, UBXN10, ULBP3, UVRAG, VPS26B, WASF3, WNK2, XPO6, ZFAT, ZNF622

Column: 427_2023_709_MOESM3_ESM.xlsx-ChEA_analysis-Unnamed_66
Genes (172): ABCA5, ABCB10, ACSF3, ADAMTSL3, ALDH18A1, AMACR, ANKRD50, APOBEC4, ARB2A, ARHGAP26, ARID1B, ARID3B, BARD1, BMPR1B, BRAF, CAV1, CAV2, CBX2, CD27, CDRT4, CENPM, CEP68, CHD7, CLK3, CNTN6, COL9A3, CROCC, CTTN, CYP26A1, CYP27B1, DACT1, DBI, DNAJB9, ECHDC1, EIF2S2, EVC2, EYA1, FAF1, FANCA, FAT4, FBXO31, FGD6, FGF18, FGFBP3, FHL1, FOXJ3, GABRA5, GDNF, GLRA1, GP2, GPRC5B, GRHL3, HAS2, HIPK2, HMGA2, HMMR, HOPX, HPS5, HS3ST4, HSPE1, IGF1, IGF2, IGSF9B, IMMP2L, INHBC, ISG15, ITGBL1, JAM3, JRKL, KIAA1549, KITLG, KLF4, KLHDC4, LCAT, LIMD1, LIN28B, LRIG3, LRP1B, LRRN3, LSM3, MAFK, MAP3K1, MAPK10, MARK2, MBD2, MBP, MC2R, METAP2, MSTN, MYO15A, MYO9A, NCAPD3, NFAM1, NIPBL, NOSTRIN, NPAS3, NPTX1, NR2F2, NRF1, NTAN1, OR10K1, PAFAH2, PARVG, PCDHA1, PDE4DIP, PDE7B, PHF20, PITRM1, PLEKHM3, PLXNA4, PML, PPP2CA, PRKAG1, PRKG2, PRX, PTPN4, PUSL1, RAB3GAP1, RABGAP1L, RALY, RANBP17, RASGEF1B, RCSD1, RELT, RET, RHBDD1, RNF103, RSL1D1, RSPO2, SAE1, SDK2, SEC24A, SERINC3, SF3B1, SIAE, SKI, SLC25A38, SLC6A1, SMAD2, SMG1, SMYD2, SOCS4, SPHKAP, SREBF1, STK11IP, STXBP6, SURF2, SYNJ2, TAOK1, TAS2R38, TBXAS1, TCTN3, TEX14, TF, TFCP2L1, TH, TLX3, TMEM114, TMEM132D, TNFRSF9, TRAPPC8, TUBGCP5, TVP23B, TXNRD2, UBE2B, UBXN10, WASF3, WDR17, WNK2, XCR1, ZFAT, ZNF286A

Column: 427_2023_709_MOESM3_ESM.xlsx-ChEA_analysis-Unnamed_67
Genes (160): ABCA5, ABCB10, ACSF3, ALDH18A1, AMACR, ARB2A, ARHGAP26, ARID3B, BAG5, BARD1, BMPR1B, BRAF, C8B, CACNA1D, CASP7, CAV2, CBX2, CCDC70, CD27, CDRT4, CELA1, CENPM, CHD7, CKB, CLK3, CNTN6, COIL, COL9A3, CPEB3, CRYM, CUX2, CYP1A1, CYP1A2, CYP26A1, DCC, ECHDC1, EEA1, EIF2S2, EPS15, ERBB4, ETV4, EVC2, EYA1, FABP5, FAM131B, FANCB, FAT4, FBXO31, FER, FGD6, FGF13, FGF18, FN3K, GABRA5, GGT7, GLRA1, GRIK2, GRIK3, HIPK2, HMGA2, HOPX, HPS5, HS3ST4, HSD3B7, HSPE1, IGF1, IGF2, IGSF9B, IQCB1, ITGBL1, JAM3, JPH3, KLF4, LAMC2, LRIG3, LSM3, LYST, MAFK, MAP3K1, MAPK10, MARK3, MC1R, MCF2, MMP16, MSRB3, MYBPC1, MYO9A, NCAPD3, NCOA6, NEK4, NKAIN2, NOSTRIN, NPTX1, NR2F2, NTAN1, OMA1, OPCML, OTOF, PAFAH2, PARP12, PDE4D, PDE4DIP, PDE7B, PHF20, PLEKHH1, PLEKHM3, PLXNA4, PML, POLI, POMC, PPARD, PPFIBP1, PRKAG1, PTPN4, PTPRR, RAB3GAP1, RABGAP1L, RANBP17, RASGEF1B, REEP1, RHBDD1, RIMKLA, RNF103, SAE1, SDK2, SF3B1, SKI, SLC6A1, SLCO1A2, SMAD2, SMG1, SMYD2, SNCG, SPHKAP, SREBF1, STAB1, STK11IP, STXBP6, SURF2, SYNJ2, TAS2R3, THBS2, TLX3, TNFRSF9, TOE1, TRMT61A, TTC39A, TUBGCP5, TXNRD2, TYK2, UBE2B, UBXN10, USP45, WASF3, WNK2, XCR1, XPO6, ZC3H3, ZFAT, ZNF622

Column: 427_2023_709_MOESM3_ESM.xlsx-ChEA_analysis-Unnamed_68
Genes (148): ABCB10, ACSF3, ALDH16A1, ALDH18A1, AMACR, ANKRD2, ANKRD50, ARB2A, ARHGAP26, ASAP1, BAZ1B, BCAP31, BMPR1B, BRAF, CADM2, CASP7, CAV2, CELA1, CKB, CKM, COBL, COIL, COL22A1, COL9A3, CPEB3, CROCC, CXCL10, CYP26A1, DCST1, DLGAP1, DMRT3, DNAJA1, DUSP19, ECHDC1, EIF2S2, EYA1, FABP5, FAT4, FBXO31, FER, FGD6, FGF18, FMO3, FOXJ3, FSTL4, GNG4, GP2, GRHL3, GRIK3, HEPACAM2, HOPX, HPS5, HSPE1, IGF1, IGF2, INHBC, JAM3, JPH3, KIF1C, KIF27, KITLG, KLHDC4, LAMC2, LINGO2, LRP1B, LSM3, LYST, MAFK, MAPK10, MBD2, MBP, MC1R, METAP2, METTL8, MGAM, MSRB3, MYOF, NCAPD3, NFAM1, NOSTRIN, NPTX1, NR2F2, NTAN1, OPCML, OR10K1, PAFAH2, PARVG, PCDHB4, PDE4DIP, PITRM1, PLAC8L1, PLEKHH1, PLEKHM3, PLXNA4, POLI, POMC, PPFIBP1, PPP1R13B, PRKAG1, PRKCZ, PRMT3, PROM1, PTPN4, RAB3GAP1, RABGAP1L, RASGEF1B, REEP1, RFTN2, RHBDD1, RNF103, ROBO1, SAE1, SDHAF3, SDK2, SERINC3, SF3B1, SLC22A15, SLC25A38, SLC35F5, SLC6A1, SLCO1A2, SPTAN1, SREBF1, STC2, STK11IP, STXBP6, SURF2, SYNJ2, SYNM, TAOK1, TBXAS1, TCOF1, TH, TLX3, TMEM114, TMEM132D, TOE1, TRA2B, TRMT61A, TRPM1, TTC39A, UBE2B, UVRAG, WASF3, XCR1, XPO6, ZC3H3, ZZEF1

Column: 427_2023_709_MOESM3_ESM.xlsx-ChEA_analysis-Unnamed_69
Genes (149): ABCA5, ALDH18A1, ALK, AMACR, ANKS4B, APOBEC4, ARB2A, ARHGAP26, BRAF, BRCA1, CAV1, CAV2, CBX2, CCDC70, CDRT4, CELA1, CEP68, CLK3, CNTN6, COBL, COL14A1, COL22A1, COL9A3, COQ10B, CPEB3, CROCC, CRYM, CXCL10, CYP1A1, CYP1A2, CYP26A1, DLGAP1, DMRT3, DTD1, DUSP19, ECHDC1, EEA1, EVC2, EYA1, FABP5, FAF1, FANCA, FANCB, FAT4, FBXO31, FGF18, FOXJ3, GABRA5, GDNF, GNG4, GRHL3, HEPACAM2, HMGA2, HOPX, HPS5, HSPA13, IGF1, IGSF9B, ISG15, ITGBL1, JPH3, KIT, KLF4, LHFPL3, LIMD1, LIN28B, LINGO2, LRRN3, LSM3, LYST, MAPK10, MARK3, MBP, METAP2, MGAM, MOB4, MSRB3, MSTN, MYOF, NEK4, NID2, NR2F2, NTAN1, NXPE3, OPCML, PAFAH2, PARVG, PCSK5, PDE4DIP, PDE7B, PITRM1, PJA2, PLEKHH1, PLEKHM3, PML, POLI, POMC, PPFIBP1, PPM1D, PRKAG1, PRMT3, PROM1, PTPN4, RAB3GAP1, RABGAP1L, RASGEF1B, RELT, RET, RHBDD1, RNF103, ROBO1, RSL1D1, SAE1, SDK2, SEC24A, SENP5, SERINC3, SGCD, SKI, SLC25A38, SLCO1A2, SMAD2, SMYD2, SNAP29, SPTAN1, STAB1, STC2, STK11IP, SYNJ2, TAOK1, TBC1D9, TBXAS1, TF, TH, TMEM114, TMEM132D, TRPM1, TTC39A, TUBGCP5, TVP23B, TXNRD2, UBE2B, UBXN10, ULBP3, UVRAG, XCR1, XPO6, YWHAH, ZZEF1

Column: 427_2023_709_MOESM3_ESM.xlsx-ChEA_analysis-Unnamed_70
Genes (151): ABCA5, ACSF3, ALDH18A1, ALK, AMACR, ANKRD50, ANKS4B, APOBEC4, ARB2A, ARHGAP26, ARID3B, ART3, BARD1, BMPR1B, CADM2, CAV1, CBX2, CD27, CD36, CDRT4, CELA1, CENPM, CEP68, CETN3, CKM, CLK3, COIL, COL14A1, COMMD1, COX4I1, CPEB3, CROCC, CYB5R1, CYP26A1, DCC, DNAJA1, DNAJB9, ECHDC1, EEA1, EIF2S2, EPS15, EYA1, FABP5, FAT4, FBXO31, FER, FGF13, FOXD3, FOXJ3, FSTL4, GGT7, GNG4, GP2, GPR139, GPR15, GRHL3, HEPH, HIPK2, HMGA2, HOPX, HPS5, HSPE1, ITGBL1, KDM6B, KIF27, KITLG, KLF4, LAMC2, LHFPL3, LIMD1, LRP1B, LRRC32, LRRN3, LSM3, MAFK, MAP3K1, MARK3, MBD2, MC1R, MC2R, MED23, MERTK, MFAP3, MOB4, MYO15A, NFKBIZ, NIPA2, NOSTRIN, NR2F2, NTAN1, OPCML, OTOF, PAFAH2, PARVG, PDE4DIP, PDE7B, PHF20, PJA2, PLA2G2E, PLEKHM3, PLIN3, PLXNA4, PML, PPFIBP1, PRMT3, PROM1, PSTK, RAB3GAP1, RABGAP1L, REEP1, RELT, RHBDD1, RIMKLA, RNF103, ROBO1, RSL1D1, SAE1, SDK2, SEC24A, SENP5, SENP7, SERINC3, SF3B1, SKI, SLC6A1, SMYD2, SNAP29, STC2, SYNJ2, SYNM, TAOK1, TAS2R38, TBXAS1, TH, TMEM114, TMEM132D, TMEM182, TNFRSF9, TRAPPC8, TRMT61A, TRPV6, TTC39A, TUBGCP5, TXNRD2, UBXN10, ULBP3, URB2, VWC2, WDR17, ZFAT, ZZEF1

Column: 427_2023_709_MOESM3_ESM.xlsx-ChEA_analysis-Unnamed_71
Genes (147): ABCA5, ABCB10, ACSF3, AKAP1, ALDH18A1, AMACR, ANKS4B, ARHGAP26, ARID1B, ARID3B, BRAF, BRCA1, CADM2, CASP7, CAV1, CAV2, CCDC38, CDRT4, CENPE, CKM, CLK3, COMMD1, CROCC, CYP26A1, DLGAP1, DNAJB9, DTD1, DUSP19, EDN3, EEA1, ERBB4, EYA1, FABP5, FAF1, FAM131B, FANCA, FAT4, FBXO31, FCHSD2, FER, FGF13, FGF18, FGFBP3, FOXD3, GABRA5, GDNF, GLRA1, GPRC5A, GRHL3, HIPK2, HMGA2, HOPX, HSPE1, IGF1, INHBC, IQCB1, ITGBL1, KIF1C, KIF22, KLF4, LIN28B, LRIG3, LRP1B, LRRN3, LSM3, MARK3, MBD2, MBP, MC1R, MCF2, MERTK, MIER3, MOB4, MRPL52, MYO15A, NEK4, NIPBL, NOSTRIN, NR2F2, NTAN1, OPCML, PAFAH2, PARP12, PARVG, PAX3, PDE4D, PHF2, PHF20, PJA2, PLEKHH1, PLEKHM3, PLXNA4, PML, POMC, PPARD, PPFIBP1, PSTK, PTPN4, RABGAP1L, RALY, RANBP17, REEP1, RHBDD1, RNF103, ROBO1, RSL1D1, RSPO2, RYR1, SAE1, SDK2, SENP7, SERINC3, SETD9, SKI, SLC25A38, SLC67A1, SLC6A1, SLCO1A2, SMAD2, SMG6, SNAP29, SOCS4, SPHKAP, STC2, STXBP6, SYNJ2, SYNM, TAOK1, TBXAS1, TF, TLX3, TMEM132D, TMEM71, TRAPPC8, TRMT61A, TRPV6, TUBGCP5, TXNRD2, UBXN10, ULBP3, USP45, UVRAG, VWC2, WNK2, ZC3H3, ZFAT, ZZEF1

Column: 427_2023_709_MOESM3_ESM.xlsx-ChEA_analysis-Unnamed_72
Genes (129): ABCA5, ABCB10, ACAD8, ACSF3, AKAP1, ALDH18A1, AMACR, ANKDD1A, ANKRD2, ANKS4B, ARHGAP26, ARID3B, BARD1, BAZ1B, BRAF, CADM2, CAV1, CBX2, CEP68, CNTN6, COIL, COL11A1, COX4I1, COX4I2, CPEB3, CROCC, DMRT3, DNAJB9, DUSP19, ECHDC1, EDN3, EEA1, ETV4, EYA1, FANCA, FBXO31, FER, FGF13, FGF18, FMO3, FOXJ3, GALR1, GDNF, GNG4, HIPK2, HMGA2, HOPX, HS3ST4, HSD3B7, IGF1, IMMP2L, ISG15, ITGBL1, JAM3, KIF1C, KLF4, KYNU, LHFPL3, LIN28B, LRIG3, LRP1B, LRRC36, LRRN3, LSM3, LYST, MAFK, MAP3K1, MAPK10, MFAP3, MMP16, MOB4, NEK4, NFAM1, NOSTRIN, NR2F2, PAFAH2, PARVG, PDE4DIP, PDE7B, PEX7, PJA2, PLAC1, PLEKHM3, PLXNA4, POLI, PPFIBP1, PSMB7, PTPRR, RAB3GAP1, RASGEF1B, REEP1, RELT, RIMKLA, RNF103, RNF144B, ROBO1, RTP3, SAE1, SDK2, SEC24A, SGCD, SKI, SLC25A38, SLC35F5, SMAD2, SMG1, SNCG, SPTAN1, SREBF1, STXBP6, SYNJ2, TAOK1, TBC1D9, TBXAS1, TEX14, TH, TLX3, TMEM132D, TMEM182, TOE1, TRDN, TTC39A, TUBGCP5, UBXN10, WNK2, ZC3H3, ZFAT, ZNF516, ZZEF1

Column: 427_2023_709_MOESM3_ESM.xlsx-ChEA_analysis-Unnamed_73
Genes (136): ABCA5, ABCB10, ALDH18A1, ALK, AMACR, ARHGAP26, ASIP, BCAP31, BMPR1B, CADM2, CAV1, CBX2, CDRT4, CELA1, CENPE, CENPM, CETN3, CHD7, CKB, CLK3, CNTN6, COIL, COL22A1, COL9A3, COMMD1, COQ10B, CPEB3, CROCC, CUX2, CYP1A1, CYP26A1, CYP26C1, DLGAP1, DMRT3, ECHDC1, EEA1, EIF2S2, ELF2, ETV4, EYA1, FAF1, FAM131B, FAT4, FBXO31, FGF13, FGF18, FHL1, FOXD3, GABRA5, GDNF, GPR139, GRHL3, GRID1, HAS2, HEPACAM2, HIPK2, HMGA2, HPS5, IGF1, ITGBL1, KIAA1549, KIT, KITLG, KLF4, KLHDC4, LAMC2, LATS2, LIMD1, LIN28B, LINGO2, LRIG3, LRP1B, LRRC36, LRRN3, MAPK10, MARK3, MC1R, MERTK, METAP2, MKKS, MRPL52, NFKBIZ, NOSTRIN, NPTX1, NR2F2, NUP133, PAFAH2, PARP12, PARVG, PDE4DIP, PHF20, PLXNA4, PML, POMC, PPFIBP1, PPP2CA, PRMT3, PTPRR, RAB3GAP1, RABGAP1L, RANBP17, REEP1, RNF144B, RSL1D1, SAE1, SCPEP1, SDK2, SERINC3, SKI, SLC25A38, SLCO1A2, SMAD2, SMG1, SMYD2, SPTAN1, STC2, STK11IP, SYNJ2, TAOK1, TAS2R38, TBXAS1, TEX14, TF, TLX3, TMEM114, TRMT61A, TUBGCP5, TVP23B, TYK2, ULBP3, UVRAG, WNK2, XPO6, YWHAH, ZFAT, ZNF516

Column: 427_2023_709_MOESM3_ESM.xlsx-ChEA_analysis-Unnamed_74
Genes (136): ABCA5, ABCB10, ACSF3, ALDH16A1, ALDH18A1, ANKRD2, ANKRD50, ANKS4B, ARHGAP26, ARID3B, BMPR1B, CAV1, CAV2, CD27, CD36, CETN3, CHD7, CKB, COA5, COBL, COL22A1, COQ10B, CPEB3, CYP1A1, CYP26A1, DLGAP1, DNAJA1, DUSP19, ECHDC1, EIF2S2, ELF2, EYA1, FABP5, FAF1, FBXO31, FCHSD2, FER, FGFBP3, FSTL4, GDNF, GPRASP2, GPRC5A, GPRC5B, GRHL3, HAS2, HIPK2, HMGA2, HOPX, HSPE1, IGF1, IGSF9B, JRKL, KDM6B, KITLG, KLHDC4, LAMC3, LHFPL3, LIN28B, LRP1B, LYST, MAFK, MAP3K1, MARK2, MC1R, METAP2, MFAP3, MGAM, MIER3, MMP16, MSRB3, MSTN, NCAPD3, NCOA6, NFAM1, NFKBIZ, NIPA2, NOSTRIN, NR2F2, NUP133, PARP12, PARVG, PAX2, PCDHB4, PDE4DIP, PDE7B, PJA2, PLEKHM3, PLXNA4, PML, POMC, PPFIBP1, PRKAG1, PTPN4, PTPRR, PTPRS, RAB3GAP1, RABGAP1L, RANBP17, RBM11, REEP1, RET, RHBDD1, RNF144B, SAE1, SCPEP1, SDK2, SEC24A, SENP5, SGCD, SKI, SLC25A38, SLCO1A2, SMG6, SOCS4, SPHKAP, SPTAN1, SREBF1, STK11IP, SUSD3, SYNJ2, TAOK1, TAS2R38, TBXAS1, TH, TMEM114, TNFRSF9, TRA2B, TRIM59, TRMT61A, TUBGCP5, TYK2, UVRAG, WNK2, ZC3H3, ZFAT, ZNF236

Column: 427_2023_709_MOESM3_ESM.xlsx-ChEA_analysis-Unnamed_75
Genes (127): ABCA5, ABCB10, ACSF3, ALDH16A1, ALDH18A1, ALK, ANKS4B, BAZ1B, BMPR1B, BRCA1, CADM2, CAV1, CAV2, CBX2, CELA1, CENPM, CEP68, CKB, COA5, COL22A1, COL9A3, CPEB3, CROCC, CYP1A1, DNAJA1, DNAJB9, DUSP19, ECHDC1, EDN3, EIF2S2, ETV4, FABP5, FAF1, FAM131B, FANCA, FAT4, FBXO31, FCHSD2, FGF13, FN3K, GDNF, GLRA1, GNG4, GP2, GPRC5B, GRHL3, GRIK2, GRIK3, HIPK2, HOPX, HS3ST4, HSPE1, IGF1, ISG15, ITGA9, ITGBL1, KDM6B, KIF27, KLF4, KLHDC4, LIN28B, LRRC36, LSM3, MAFK, MARK3, MERTK, METAP2, MFAP3, MMP16, MSTN, NCAPD3, NIPBL, NR2F2, NRG4, NTAN1, OPCML, PAFAH2, PARVG, PCDHB4, PCSK5, PDE4D, PDE5A, PDE7B, PDRG1, PHF20, PLEKHM3, POLI, POMC, PPFIBP1, PRKG2, PRMT3, RAB3GAP1, RANBP17, REEP1, RHBDD1, RNF103, ROBO1, RSL1D1, RTP3, SAE1, SDK2, SEC24A, SERINC3, SKI, SLC35F5, SMAD2, SMG6, SNAP29, STK11IP, STXBP6, SUN3, SYNJ2, TAS2R38, TBC1D9, TBXAS1, TCTN3, TEX14, TF, TH, TLX3, TTC39A, VWC2, WASF3, WNK2, XPO6, ZFAT, ZNF521

Column: 427_2023_709_MOESM3_ESM.xlsx-ChEA_analysis-Unnamed_76
Genes (122): ABCA5, ABCB10, ALDH18A1, ALK, AMACR, ARHGAP26, BMPR1B, CAV2, CBX2, CCDC38, CDRT4, CENPM, CHD7, CKM, CLK3, COBL, COL14A1, COL22A1, COL9A3, CPEB3, CROCC, CYP1A2, DACT1, DCC, ECHDC1, EEA1, EYA1, FABP5, FAM131B, FAT4, FGF13, FGF18, GAK, GALR1, GDNF, GP2, GPRC5A, GRIK3, HEATR5B, HMGA2, HOPX, HSD3B7, HSPE1, IGF1, IGF2, IGSF9B, INHBC, JAM3, JRKL, KITLG, KLF4, LAMC3, LATS2, LIMD1, LRIG3, LRP1B, LRRC32, LRRC36, LTF, MAFK, MC1R, MERTK, METAP2, METTL8, MOB4, MYBPC1, MYOF, NCAPD3, NR2F2, NTAN1, NXPE3, OLIG1, OR2B11, PAFAH2, PARP12, PARVG, PAX3, PDE4D, PDE4DIP, PDRG1, PHF2, PHF20, PLEKHM3, PLXNA4, PML, POMC, PPARD, PSMB7, PSTK, PTPN4, RAB3GAP1, RASGEF1B, RCSD1, REEP1, RHBDD1, SAE1, SDK2, SEC24A, SERINC3, SETBP1, SGCD, SLC25A38, SLCO1A2, SMG6, SREBF1, STK11IP, SYNJ2, TAOK1, TBXAS1, TCTN1, TEX14, TH, TLX3, TMEM132D, TNFRSF9, TTC39A, TUBGCP5, UBXN10, VWC2, WNK2, ZFAT, ZNF516

Column: 427_2023_709_MOESM3_ESM.xlsx-ChEA_analysis-Unnamed_77
Genes (113): ABCA5, ACSS2, ALK, AMACR, ANKRD2, ANKRD50, APOBEC4, ARHGAP26, ARID3B, BARD1, BMPR1B, BRAF, BTAF1, CAV1, CD48, CENPM, CEP68, CLK3, COIL, COL14A1, COQ10B, CPEB3, CROCC, CTTN, CYP1A1, CYP26A1, DCC, DNAJA1, ECHDC1, EIF2S2, ETV4, FABP5, FANCA, FAT4, FBXO31, FGF18, FMO3, GGT6, GPRC5B, GRHL3, HMGA2, HS3ST4, IGF1, IGSF9B, ISG15, ITGA9, ITGBL1, KDM6B, KIF1C, KIT, KLF4, LAMC2, LHFPL3, LIMD1, LRRC36, LRRN3, LSM3, LYST, MAFK, MARK2, MC1R, MED23, MERTK, METAP2, MIIP, MKKS, MMP16, MYO9A, NIPA2, NOSTRIN, OLIG1, OPCML, PAFAH2, PARP12, PARVG, PDE4D, PEX7, PLIN3, POLI, PPFIBP1, PPP1R13B, PTPN4, PTPRR, RANBP17, RNF144B, ROBO1, RSL1D1, SAE1, SDK2, SENP5, SERINC3, SLC35F5, SPHKAP, SREBF1, STXBP6, TAOK1, TBC1D9, TBXAS1, TEX14, TMEM114, TMEM182, TNFRSF9, TRA2B, TTC39A, TUBGCP5, TVP23B, UBXN10, ULBP3, WNK2, ZC3H3, ZFAT, ZNF516, ZZEF1

Column: 427_2023_709_MOESM3_ESM.xlsx-ChEA_analysis-Unnamed_78
Genes (110): ACSF3, AHCY, ALDH16A1, AMACR, ARHGAP26, BARD1, BMPR1B, BRCA1, CAV1, CBX2, CD27, CDRT4, CENPM, CHD7, CLK3, COL14A1, COL22A1, COL9A3, COX4I2, CPEB3, CRH, CROCC, CTTN, CUX2, CYP1A1, CYP26A1, DLGAP1, DMRT3, DNAJB9, DTD1, DUSP19, ECHDC1, EEA1, ETV4, FABP5, FANCA, FAT4, FGFBP3, FMO3, GAK, GDNF, GPRC5B, GRID1, HIPK2, HSPE1, IGF1, IMMP2L, INHBC, ITGBL1, KIAA1549, KIF22, KIT, KLF4, LAMC3, LATS2, LIN28B, LRRC36, LSM3, LTF, LYST, MAFK, MKKS, MOB4, MRPL52, MVK, NCAPD3, NFAM1, NIPA2, NIPBL, NOSTRIN, NR2F2, NRG2, NUP133, OLIG1, OPCML, PAFAH2, PAX2, PAX3, PDE4DIP, PDE7B, PLAC8L1, PLEKHM3, POMC, PPFIBP1, PPP1R13B, PTPN4, PTPRR, RANBP17, REEP1, RNF103, ROBO1, SAE1, SDK2, SKI, SMG6, SPHKAP, SREBF1, TBXAS1, TCTN3, TF, TOE1, TRIM59, TRMT61A, TVP23C, ULBP3, VWC2, WNK2, ZFAT, ZNF516, ZZEF1

Column: 427_2023_709_MOESM3_ESM.xlsx-ChEA_analysis-Unnamed_79
Genes (104): ABCB10, ACSF3, ACTA1, AHCY, ALDH18A1, ALK, ARHGAP26, ASAP1, BAZ1B, BMPR1B, CADM2, CASP7, CD36, CDRT4, CENPM, CHD7, COIL, COL6A3, COL9A3, COMMD1, CPEB3, CTTN, DACT1, DDC, DMRT3, ECHDC1, EIF2S2, EVC2, FABP5, FAF1, FANCB, FAT4, FBXO31, FCHSD2, FGF18, GAK, GPRASP2, GRIK3, HAS2, HEPACAM2, HMGA2, HOPX, HPS5, HSPE1, IGF2, IGSF9B, IMMP2L, JPH3, KIT, LATS2, LIN28B, LRRC32, LSM3, MAFK, MAP3K1, MAPK10, MERTK, MFAP3, MIIP, MOB4, MSRB3, MYOF, NCAPD3, NFAM1, NIPBL, NUMB, NUP133, PAFAH2, PARP12, PAX2, PDE4D, PDE4DIP, PJA2, PLEKHM3, PLIN3, POMC, PPARD, PPFIBP1, PRMT3, PTPN4, RAB3GAP1, RNF103, ROBO1, SAE1, SEMA3D, SERINC3, SF3B1, SLC67A1, SMG1, SNCG, SYNM, TAOK1, TBC1D9, TBXAS1, TLX3, TMEM132D, TRDN, TRMT61A, TRPV6, TYK2, VWC2, WNK2, ZNF236, ZZEF1

Column: 427_2023_709_MOESM3_ESM.xlsx-ChEA_analysis-Unnamed_80
Genes (105): ABCB10, ACTA1, ALDH16A1, ALDH18A1, AMACR, ANKRD50, ARID1B, ARID3B, ASAP1, BAZ1B, BMPR1B, BRAF, BRCA1, CASP7, CENPM, CHD7, CNTN6, COBL, CPEB3, CTTN, CYP1A2, CYP26A1, ECHDC1, EEA1, EPS15, ETV4, FABP5, FAT4, FBXO31, FGF13, GPRC5B, GRIK3, HEPH, HMGA2, HOPX, HSPA13, IGF1, KIAA1549, KIF22, KIT, KLHDC4, LAMC2, LHFPL3, LIN28B, LRP1B, LSM3, MAFK, MAPK10, MBP, MSRB3, MTIF2, MVK, MYO9A, MYOF, NIPBL, NUMB, NUP54, PAFAH2, PARP12, PAX3, PDE4D, PDE5A, PHF20, PIK3C3, PLAC8L1, PLEKHM3, POLI, POMC, PPARD, PPFIBP1, PPP1R13B, PTPRR, RABGAP1L, RANBP17, RCSD1, REEP1, RNF103, RNF144B, RSL1D1, SAE1, SDAD1, SDK2, SENP7, SERINC3, SKI, SLC25A38, SLC35F5, SLCO1A2, SMAD2, SPTAN1, SREBF1, SYNJ2, TBXAS1, TCTN1, TCTN3, TEX14, TH, TLX3, TMEM182, TYK2, UBXN10, ULBP3, YWHAH, ZC3H3, ZFAT

Column: 427_2023_709_MOESM3_ESM.xlsx-ChEA_analysis-Unnamed_81
Genes (101): ABCB10, ACSF3, AHCY, ALK, AMACR, BAZ1B, BRAF, C8B, CKM, COIL, CPEB3, DACT1, ECHDC1, EIF2S2, EPS15, ETNPPL, ETV4, FABP5, FAF1, FAT4, FBXO31, FCHSD2, FGF18, FGFBP3, FHL1, FOXD3, FSTL4, GDNF, GPR139, GPRC5B, GRID1, GRIK3, HEATR5B, HMGA2, HS3ST4, HSPA13, IGF1, IMMP2L, INHBC, KITLG, KYNU, LAMC2, LAMC3, LATS2, LHFPL3, LIN28B, LRRC36, LSM3, MAP3K1, MAPK10, MATN2, MERTK, METAP2, MSRB3, NCAPD3, NEK4, NFKBIZ, NOL4, NOSTRIN, NPTX1, NR2F2, NRXN1, NTAN1, OLIG1, PDE7B, PHF20, PJA2, PLEKHM3, PLIN3, PML, POLR1E, POMC, PPFIBP1, PPP2CA, PSTK, PTPN4, PTPRS, RCSD1, REEP1, RELT, RNF103, RNF144B, SAE1, SDK2, SENP5, SENP7, SETD9, SGCD, SLCO1A2, TAOK1, TBC1D9, TEX14, TMEM114, TNFRSF9, TRIM59, TTC39A, TYK2, ULBP3, ZFAT, ZMYND10, ZP2

Column: 427_2023_709_MOESM3_ESM.xlsx-ChEA_analysis-Unnamed_82
Genes (102): ABCB10, AKAP1, ALDH16A1, ALDH18A1, AMACR, ASIP, CASP7, CERS3, CETN3, COL14A1, COL22A1, COL6A3, COMMD1, COQ10B, COX4I1, CTTN, CYP1A1, DNAH3, ECHDC1, EIF2S2, ELF2, ERBB4, EVC2, FABP5, FAT4, FBXO31, FSTL4, GDNF, GRHL3, GRID1, HIPK2, IGF1, IGF2, ISG15, ITGA9, KLF4, LAMC2, LIMD1, LIN28B, LRP1B, LRRC36, LRRN3, LYST, MAFK, MED23, METAP2, MFAP3, MOB4, MORC1, MYO9A, MYOF, NCAPD3, NIPA2, NIPBL, NOL4, NR2F2, NUMB, PAFAH2, PARP12, PAX2, PDE4D, PDE5A, PIK3C3, POLI, PRKG2, PRX, PSTK, PTPN4, RET, RNF103, RNF144B, RRN3, SAE1, SCPEP1, SDK2, SERINC3, SETD9, SGCD, SKI, SLC35F5, SLC43A1, SLC6A1, SNAP29, TBXAS1, TCTN3, TEX14, TH, TLX3, TMEM114, TYK2, UBE2B, UBXN10, ULBP3, URB2, VWC2, WFDC8, YWHAH, ZC3H3, ZFAT, ZNF236, ZNF780B, ZZEF1
